Source: Rummagene, which extracts columns of genes from supplementary tables. Genes are given as human symbols even where the study used another organism, and not in the table's order.

Genes (27): ASF1A CAMP CCDC149 DUS4L GPM6A GRK6 HS3ST5 IRF1 IRX3 KCNG3 KRT6C LZTS1 MSH4 OR4X1 PIGB PYCR2 RAPGEF2 RFC5 RHD RPL39L SIK2 SLC25A12 SPATA2L SULT1E1 USP33 ZFAT ZSCAN25
Column: 41598_2018_30325_MOESM2_ESM.xlsx-SuppTable4-Sig_Cytobands-Unnamed_74
Caption: Supplementary Tables 1-4-5

Genes (29): ABCB11 ADGRL2 ARHGEF12 CASR FAM114A1 GPATCH11 GPRC6A GPX3 GRIA2 KCNN2 KRT73 LIN28B MFAP3L NGF PNISR PPIP5K1 RFX4 RPL11 RRP15 SPATA33 TEC TEX36 USB1 XPO7 ZBED8L ZDHHC19 ZNF250 ZNF277 ZNF611
Column: 41598_2018_30325_MOESM2_ESM.xlsx-SuppTable4-Sig_Cytobands-Unnamed_75
Caption: Supplementary Tables 1-4-5

Genes (27): ANAPC10 AQR ARAP2 BRSK1 BTBD8 CAV3 FAM180B FBXL4 GRIA1 GRID2 KRT79 LECT2 LRRC15 MARCO NHLH2 PYCR3 RFX6 RPL22 RPL6 SETD6 SIK3 TFEC TMEM130 TRIM17 TRIM35 TXK ZC3H18
Column: 41598_2018_30325_MOESM2_ESM.xlsx-SuppTable4-Sig_Cytobands-Unnamed_76
Caption: Supplementary Tables 1-4-5

Genes (28): ANKRD33 B3GALT1 BACE1 C8orf33 CBLB DDI2 FAM43A GUCY1A1 HEPACAM2 KCTD3 LAMB4 LMNB1 MAB21L2 NKX1-2 NR3C1 NRAS OCIAD2 OR4A47 PSME3IP1 RHOBTB2 RPLP0 SECISBP2L SESN1 SLC35A3 SLC35F1 SLC38A8 UGT2B4 ZNF347
Column: 41598_2018_30325_MOESM2_ESM.xlsx-SuppTable4-Sig_Cytobands-Unnamed_77
Caption: Supplementary Tables 1-4-5

Genes (28): ADAM29 ARHGAP11A ARID4B CCK CDKL4 CHD9 CLIP1 DDX18 FAM133B GNPDA2 GRM6 GUCY1B1 KLHDC10 KMT5C KRT77 LNPEP LRRC8B LYNX1 OR4C45 OSTM1 OVGP1 PSD3 SCNN1D SLC22A31 TMEM207 TRIM29 UGT2B7 VGLL2
Column: 41598_2018_30325_MOESM2_ESM.xlsx-SuppTable4-Sig_Cytobands-Unnamed_78
Caption: Supplementary Tables 1-4-5

Genes (23): AFG1L ATXN2 CADM1 CD80 EEF1AKMT2 EGLN1 FIGNL2 FIZ1 GYPA HARS1 KYNU LCMT2 LOX LPAR3 LSM6 NDUFAF4 NLRC5 NUP205 PACRGL RTP1 SDHB SLC39A14 UGT2B10
Column: 41598_2018_30325_MOESM2_ESM.xlsx-SuppTable4-Sig_Cytobands-Unnamed_79
Caption: Supplementary Tables 1-4-5

Genes (27): AHCYL2 ANXA10 CALHM5 CD86 DDAH1 DRC7 DSE FGF20 GALP GYPB HIGD1C HINT1 MAP10 MB21D2 METTL24 NFXL1 NMI POU2F3 PRKACB SELPLG SKI SLC12A6 SLC52A2 SMAD5 TRIM64C UGT2B15 ZNF789
Column: 41598_2018_30325_MOESM2_ESM.xlsx-SuppTable4-Sig_Cytobands-Unnamed_80
Caption: Supplementary Tables 1-4-5

Genes (25): ADAMDEC1 BCL2L10 CAPNS2 ENTPD3 FOXI2 GJC3 GSDMD GYPE HDDC2 HINFP HK3 KLHL2 MAN2A1 MCM9 NIPAL1 PKN2 PPIG RWDD3 SLC2A5 SNRPF TNPO3 UGT2B17 XXYLT1 ZFPM1 ZNF628
Column: 41598_2018_30325_MOESM2_ESM.xlsx-SuppTable4-Sig_Cytobands-Unnamed_81
Caption: Supplementary Tables 1-4-5

Genes (24): ADAD2 CCDC50 CD47 CNOT7 H2AZ1 HMMR HS6ST1 HYAL4 MCC MT4 PSMA5 RASGRP1 REXO2 SCML4 SCRG1 SHISA3 SPARCL1 SRM SULT6B1 SUSD4 SYT1 TUBE1 ZNF696 ZZZ3
Column: 41598_2018_30325_MOESM2_ESM.xlsx-SuppTable4-Sig_Cytobands-Unnamed_82
Caption: Supplementary Tables 1-4-5

Genes (24): AK5 ARHGAP39 CDC25A CEP57L1 CYTIP DUX4 GPATCH2 HADH HNRNPAB KLB LRRD1 MEF2C MTRES1 NKD1 PTGER3 PYDC2 SERF2 TBX5 TCEA3 TIMM8B TSPAN12 USO1 ZDHHC2 ZNF468
Column: 41598_2018_30325_MOESM2_ESM.xlsx-SuppTable4-Sig_Cytobands-Unnamed_83
Caption: Supplementary Tables 1-4-5

Genes (21): ADGRA3 CDC40 CISH ELOA GNB5 HEATR1 HMGB2 HNRNPH1 NDUFA2 PALLD POT1 PPIL6 PTGFR RSPRY1 SIDT2 SLC25A37 SLC4A4 TBX3 ZEB2 ZNF160 ZNF34
Column: 41598_2018_30325_MOESM2_ESM.xlsx-SuppTable4-Sig_Cytobands-Unnamed_84
Caption: Supplementary Tables 1-4-5

Genes (24): AP2M1 ARPP19 CAPN14 CCDC102A COX7B2 FRG2B HERC3 HNF1A HNRNPD HRH2 KPNA7 NEUROG1 PTGFRN RNF168 RWDD1 SCARA3 SHARPIN SLC30A10 TLK1 TMEM131L TNFRSF1B TRAPPC4 ZNF778 ZNF835
Column: 41598_2018_30325_MOESM2_ESM.xlsx-SuppTable4-Sig_Cytobands-Unnamed_85
Caption: Supplementary Tables 1-4-5

Genes (22): ABCD3 ACSF3 C16orf78 CD302 CLCN2 EPPK1 FXYD6 HPGD HSD17B4 IARS2 KCTD9 LIPH SLC10A4 SLC27A2 SPRN STBD1 TDG TES TP73 TRIM2 UBE2J1 ZNF765
Column: 41598_2018_30325_MOESM2_ESM.xlsx-SuppTable4-Sig_Cytobands-Unnamed_86
Caption: Supplementary Tables 1-4-5

Genes (21): C11orf71 CCR1 CDKL2 COQ3 DCBLD1 DNTTIP2 ENAH GPR176 HSPA4 NLRP12 PAM PINX1 RABGGTB SCRT1 SLC13A4 SLC51A SMIM14 SNX20 TANK TMPO TNFRSF4
Column: 41598_2018_30325_MOESM2_ESM.xlsx-SuppTable4-Sig_Cytobands-Unnamed_87
Caption: Supplementary Tables 1-4-5

Genes (22): BCL2L11 CCR3 COPG2 CPNE2 DCAF4L1 FAM149A FBXO45 HSPA9 MYADM NPS NR2C1 NUP133 PCDH1 PIWIL2 RAB39A RAP1A SNAI3 SOBP TMED5 TMPRSS11D TRAPPC9 ZBTB17
Column: 41598_2018_30325_MOESM2_ESM.xlsx-SuppTable4-Sig_Cytobands-Unnamed_88
Caption: Supplementary Tables 1-4-5

Genes (24): ABCG2 ACTR3 ADGRG5 AKIRIN2 BTG4 CCR4 CIBAR2 ELP3 ERO1B FBXO8 HBP1 HSP90B1 IBSP LUZP1 MAF1 MORN2 MUC20 NDST1 OIP5 PCDHGC3 RSPH4A TNNI3K YIPF7 ZNF845
Column: 41598_2018_30325_MOESM2_ESM.xlsx-SuppTable4-Sig_Cytobands-Unnamed_89
Caption: Supplementary Tables 1-4-5

Genes (23): ADAMTS3 BAHD1 CCR5 CFI CTU2 DHRS9 FMN2 FRYL HTR4 INSYN2A INTS10 LENG9 NXPE4 PARP10 PCSK1 PRDM2 PRSS54 QRSL1 RPE65 SENP5 SH3GLB1 SND1 TXNRD1
Column: 41598_2018_30325_MOESM2_ESM.xlsx-SuppTable4-Sig_Cytobands-Unnamed_90
Caption: Supplementary Tables 1-4-5

Genes (19): ARFIP1 CCDC25 CCR8 CEP85L CES5A CLOCK COQ8A FAN1 IK IL2 MMP23B PABPN1L PDE6A PSMD14 RPL5 SNX7 TIGD5 TTC12 UBE2N
Column: 41598_2018_30325_MOESM2_ESM.xlsx-SuppTable4-Sig_Cytobands-Unnamed_91
Caption: Supplementary Tables 1-4-5

Genes (22): ADGRG3 ARHGEF33 CEP135 CEP152 CSGALNACT1 DPH5 ECHDC1 GJC2 HIPK2 IL15 IL3 LIN28B MMP23B NKAPD1 PDGFRB PDLIM3 PPP1R16A RDH13 SORT1 STAM2 UNG ZAR1
Column: 41598_2018_30325_MOESM2_ESM.xlsx-SuppTable4-Sig_Cytobands-Unnamed_92
Caption: Supplementary Tables 1-4-5

Genes (21): ALX1 CALHM6 CNEP1R1 COL7A1 DYNLT2B G3BP2 GPR88 HR IL4 ING2 KCNAB2 KLHL41 MAPKBP1 PDSS2 PFDN1 SIPA1L2 SPOCK3 VPS11 WDR91 ZIM3 ZNF251
Column: 41598_2018_30325_MOESM2_ESM.xlsx-SuppTable4-Sig_Cytobands-Unnamed_93
Caption: Supplementary Tables 1-4-5

Genes (21): AADAT AKR7A2 ATP5MF-PTCD1 BRAP COL8A1 CXCL10 GOLGA8A GOPC HILPDA HNRNPDL IL5 KIFC2 LENG8 MERTK PBK PGGT1B SLC16A1 SMCO1 TEX12 TRMT13 ZP4
Column: 41598_2018_30325_MOESM2_ESM.xlsx-SuppTable4-Sig_Cytobands-Unnamed_94
Caption: Supplementary Tables 1-4-5

Genes (22): ALDH4A1 CLMB CP CRTAM EEA1 ENAM GASK1B IL9 IRF2 KCTD8 KIR3DL3 LYRM2 MDFIC NAPRT PITX1 RFPL4B RHOU RTF1 STXBP3 TBR1 ZNF395 ZNHIT6
Column: 41598_2018_30325_MOESM2_ESM.xlsx-SuppTable4-Sig_Cytobands-Unnamed_95
Caption: Supplementary Tables 1-4-5

Genes (23): ASIC5 BIN3 CPA3 CYP3A7-CYP3A51P EIF4G3 FAM13A FAM229B FSCN3 GIPC2 GREM2 IL12B KLKB1 MAP3K2 MGA POU4F3 RASAL1 SERINC1 SMIM20 SPMIP8 SYCP1 TMPRSS4 UTS2B ZNF816
Column: 41598_2018_30325_MOESM2_ESM.xlsx-SuppTable4-Sig_Cytobands-Unnamed_96
Caption: Supplementary Tables 1-4-5

Genes (21): ACBD3 ATP6V0A4 BEND4 COX6B2 CPB1 CXCL13 DMXL2 GALNT7 HACE1 IFT46 IL13 MAD2L1 MTUS1 PALMD PPFIA2 PPIC RAPGEF4 SLC33A2 TAF13 TNFRSF25 TPRG1
Column: 41598_2018_30325_MOESM2_ESM.xlsx-SuppTable4-Sig_Cytobands-Unnamed_97
Caption: Supplementary Tables 1-4-5

Genes (19): BEND3 CLDN22 CPN2 DSCAML1 FNBP1L GRXCR1 IRF1 MAPKAPK5 OSCAR PAICS PNPLA8 PPP2CA RABL2A RHPN1 SMAD1 TBX15 TNFRSF14 TRMT9B VPS39
Column: 41598_2018_30325_MOESM2_ESM.xlsx-SuppTable4-Sig_Cytobands-Unnamed_98
Caption: Supplementary Tables 1-4-5

Genes (19): ARHGAP20 ARV1 CCAR2 CORIN CPOX DENR DTHD1 ENTREP2 GALNT5 ITK LRRC8D MANBA PPP2R2B RRAGD TAS2R16 TGFBR3 TNFRSF18 TOP1MT ZNF813
Column: 41598_2018_30325_MOESM2_ESM.xlsx-SuppTable4-Sig_Cytobands-Unnamed_99
Caption: Supplementary Tables 1-4-5

Genes (21): AIDA AP4E1 CPA4 CRYGS KCNMB1 LYPD2 METTL24 MGST2 NLRP13 NXPH2 OASL OTUD4 PER3 PRDM13 PRMT6 PURA RTP2 SH2D4A TSHB UGT2B11 USP28
Column: 41598_2018_30325_MOESM2_ESM.xlsx-SuppTable4-Sig_Cytobands-Unnamed_100
Caption: Supplementary Tables 1-4-5

Genes (21): ABCG4 BACH2 CCNDBP1 COBLL1 CSTA CXCL9 DCHS2 DHRS3 DYNLL1 HPSE JMJD4 LCP2 MCOLN3 NLRP8 OSTN PDLIM2 RASA1 TMEM71 TRAPPC3L VCAM1 WNT16
Column: 41598_2018_30325_MOESM2_ESM.xlsx-SuppTable4-Sig_Cytobands-Unnamed_101
Caption: Supplementary Tables 1-4-5

Genes (20): AFF1 ATP13A5 C1orf35 CFAP68 COL22A1 CTNNB1 EBF2 EID1 HPF1 LECT2 NLRP5 NMU PLA2R1 RNPC3 RPS14 SRSF9 TRMT11 VAMP3 WNT2B ZC3HC1
Column: 41598_2018_30325_MOESM2_ESM.xlsx-SuppTable4-Sig_Cytobands-Unnamed_102
Caption: Supplementary Tables 1-4-5

Genes (20): ADCK5 C16orf95 CSDE1 CX3CR1 FHIP2B GALNT4 H6PD HYPK LMNB1 LRRC40 LUC7L2 NR3C2 POPDC3 RAB3GAP1 RNF26 SKP1 SMR3B TTC13 WDR53 ZNF787
Column: 41598_2018_30325_MOESM2_ESM.xlsx-SuppTable4-Sig_Cytobands-Unnamed_103
Caption: Supplementary Tables 1-4-5

Genes (20): CRADD CYP8B1 EVI5 ISG15 KYAT3 LOX MICAL1 MTMR9 MTNR1A NAA38 NEIL3 NLRX1 NPFFR2 PGBD5 RELL1 SLC6A7 TMEM87A TSNARE1 UBXN4 ZFP28
Column: 41598_2018_30325_MOESM2_ESM.xlsx-SuppTable4-Sig_Cytobands-Unnamed_104
Caption: Supplementary Tables 1-4-5

Genes (19): ALG9 C1orf115 CDC7 CLASP1 DAG1 ERVV-1 FAM184A FBXW7 GPR85 HRK LTC4S MAPK15 MTTP NRROS ODF2L PLCH2 PPP1R3B RPAP1 SLC12A2
Column: 41598_2018_30325_MOESM2_ESM.xlsx-SuppTable4-Sig_Cytobands-Unnamed_105
Caption: Supplementary Tables 1-4-5

Genes (16): BCAR3 CLMP CROCC DGKG HHIPL2 MANEA NDUFC1 NUDT18 PTBP2 PUS7 R3HDM1 SLC22A4 SMAD5 TMEM144 UGT2A1 ZNF707
Column: 41598_2018_30325_MOESM2_ESM.xlsx-SuppTable4-Sig_Cytobands-Unnamed_106
Caption: Supplementary Tables 1-4-5

Genes (18): CCNI CEP104 DAZL DNASE2B DOCK5 GPR63 ING3 LIN7A MFAP3 NEK1 NHERF4 PCNX2 PSD4 PYGO1 SLC22A5 TMA16 TMEM190 TTF2
Column: 41598_2018_30325_MOESM2_ESM.xlsx-SuppTable4-Sig_Cytobands-Unnamed_107
Caption: Supplementary Tables 1-4-5

Genes (18): ADGRL4 BLOC1S6 DLG1 GCA JHY KLHL21 LMO4 LRRN3 MGAT1 NFKB1 SACK1H SEC31A SNX2 SOCS2 SPACA1 TMC4 UFSP2 WDR26
Column: 41598_2018_30325_MOESM2_ESM.xlsx-SuppTable4-Sig_Cytobands-Unnamed_108
Caption: Supplementary Tables 1-4-5

Genes (17): CDC14A CHCHD3 DDX60 DNASE1L3 GORASP2 GREM1 HCAR3 MSX2 NKX6-1 REEP4 RNF146 RUFY3 SLC35E2B SLC71A1 SPARC TMPRSS5 TRIM11
Column: 41598_2018_30325_MOESM2_ESM.xlsx-SuppTable4-Sig_Cytobands-Unnamed_109
Caption: Supplementary Tables 1-4-5

Genes (18): ARMC2 CDKN2AIP DOCK3 EPC2 HIP1R MFRP MIXL1 NDUFA2 NPY1R RBM28 RPUSD2 RTCA SPINK1 STMN4 TTLL7 WDFY3 ZBTB40 ZNF524
Column: 41598_2018_30325_MOESM2_ESM.xlsx-SuppTable4-Sig_Cytobands-Unnamed_110
Caption: Supplementary Tables 1-4-5

Genes (17): ARL5A BCO2 DCUN1D4 DRD3 FPGT MFN2 NEUROG1 NPY2R RASSF9 RPAP2 RPF2 SOX7 SPOCK1 SPRTN TMEM140 TUBGCP4 ZNF784
Column: 41598_2018_30325_MOESM2_ESM.xlsx-SuppTable4-Sig_Cytobands-Unnamed_111
Caption: Supplementary Tables 1-4-5

Genes (19): ADGRL3 CABP1 CELA3A DUSP7 FAM167A FUBP1 GMNC MCHR2 METTL2B NLRP4 NPM1 NPY5R OBSCN PTPN18 RPF1 SCG3 SRP19 TMEM184C TMPRSS13
Column: 41598_2018_30325_MOESM2_ESM.xlsx-SuppTable4-Sig_Cytobands-Unnamed_112
Caption: Supplementary Tables 1-4-5

Genes (16): ANGPTL7 ANKRD13C BCL10 BUD13 DVL3 FAXC IL36RN KMT2E LRP2BP NTPCR PARM1 PDHA2 SLC35G5 TAF7 TMOD3 WSCD2
Column: 41598_2018_30325_MOESM2_ESM.xlsx-SuppTable4-Sig_Cytobands-Unnamed_113
Caption: Supplementary Tables 1-4-5

Genes (17): BCAP29 DIRAS3 ECT2 GATB GJA10 HNRNPR IL36B PCDH1 PDGFC RCHY1 SART3 ST6GALNAC5 TCF7 TMEM25 TMOD2 ZFP41 ZNF582
Column: 41598_2018_30325_MOESM2_ESM.xlsx-SuppTable4-Sig_Cytobands-Unnamed_114
Caption: Supplementary Tables 1-4-5

Genes (18): ANKRD17 ANKRD7 C1orf198 CELSR3 EHD4 FSTL5 GPIHBP1 IL37 KNTC1 PCDHGC3 PITX2 RTN4IP1 SLC16A4 SRRM1 SYDE2 TCOF1 UBASH3B ZNF583
Column: 41598_2018_30325_MOESM2_ESM.xlsx-SuppTable4-Sig_Cytobands-Unnamed_115
Caption: Supplementary Tables 1-4-5

Genes (19): CDC42EP5 DISP1 DIXDC1 DUOX2 EHHADH FAM86B1 IL36A MLEC NR2F1 NRBP2 PDE6A PKD2 RSPO3 SRSF11 STAP1 STOX2 UBE4B ZC3HAV1 ZNF644
Column: 41598_2018_30325_MOESM2_ESM.xlsx-SuppTable4-Sig_Cytobands-Unnamed_116
Caption: Supplementary Tables 1-4-5

Genes (19): AKR1B10 CD101 CFAP97 CHIC2 EIF4A2 ERI1 GIT2 LRRC8C MAD2L2 MMADHC MYEF2 PDGFRB PLRG1 TGFBI USP45 WNT3A ZC3H12C ZNF517 ZNF600
Column: 41598_2018_30325_MOESM2_ESM.xlsx-SuppTable4-Sig_Cytobands-Unnamed_117
Caption: Supplementary Tables 1-4-5

Genes (18): EIF4G1 EXOSC9 FDXACB1 FNIP2 H2AC25 LONRF1 NDUFAF1 NEXN NUAK1 PDPN PFDN1 SLC22A16 SMR3A STK39 STRIP2 UBE2B WDR97 ZNF320
Column: 41598_2018_30325_MOESM2_ESM.xlsx-SuppTable4-Sig_Cytobands-Unnamed_118
Caption: Supplementary Tables 1-4-5

Genes (18): C11orf52 CATSPERQ CHMP7 EPHA3 KIAA1549 MASP2 METTL5 NAAA PITX1 POU4F2 RBM19 RSL24D1 SH3RF1 SLC60A2 SNAP47 UBE2D2 ZNF579 ZRANB2
Column: 41598_2018_30325_MOESM2_ESM.xlsx-SuppTable4-Sig_Cytobands-Unnamed_119
Caption: Supplementary Tables 1-4-5

Genes (18): ARHGAP29 C1QTNF5 CCSAP COQ2 EPHB1 EXOC4 GBP4 GTF3C6 NUSAP1 POU4F3 PPID RNF10 RP1L1 RXFP1 SPATC1 SRSF10 VDAC1 ZNF525
Column: 41598_2018_30325_MOESM2_ESM.xlsx-SuppTable4-Sig_Cytobands-Unnamed_120
Caption: Supplementary Tables 1-4-5

Genes (17): APOA5 EMC4 EPHB3 GBP5 KLHL32 LYPLAL1 NLRP7 NR1H4 PPIC PPP3CA RINT1 SPCS3 SULT1B1 TFCP2L1 UTS2 VPS37A WNT8A
Column: 41598_2018_30325_MOESM2_ESM.xlsx-SuppTable4-Sig_Cytobands-Unnamed_121
Caption: Supplementary Tables 1-4-5

Genes (19): BAZ2B CLCA2 DNAH14 ETV5 LRRC4 MAFA NKX2-6 NLRP11 NUS1 POU2AF3 PPP2CA PRKG2 RER1 SH2B3 SPTBN5 SSX2IP ST8SIA4 TMPRSS11E TRAPPC11
Column: 41598_2018_30325_MOESM2_ESM.xlsx-SuppTable4-Sig_Cytobands-Unnamed_122
Caption: Supplementary Tables 1-4-5

Genes (18): ARHGEF4 ARPC3 CTDSPL2 FSAF1 HHIP HS2ST1 MAPK10 MECOM MRPS18C OLFM3 PIH1D2 PPP2R2B RCAN3 REEP5 SGCZ SLC16A10 TMEM168 TMEM86B
Column: 41598_2018_30325_MOESM2_ESM.xlsx-SuppTable4-Sig_Cytobands-Unnamed_123
Caption: Supplementary Tables 1-4-5

Genes (16): ARHGAP10 CCDC136 CLVS2 COPS4 DNAI3 FANCD2 INSIG2 KLF13 LRIG2 MAPK9 NME5 NXPE1 PLXNC1 PTPN13 SPATA17 SSC5D
Column: 41598_2018_30325_MOESM2_ESM.xlsx-SuppTable4-Sig_Cytobands-Unnamed_124
Caption: Supplementary Tables 1-4-5

Genes (17): C8orf82 CENPU DUOX1 EDARADD FBLN2 HSD17B11 LRP1B MPHOSPH9 NCOA7 NXPE2 PARP12 PDLIM4 PEBP4 PLPPR4 PROP1 RAP1GDS1 SLC44A3
Column: 41598_2018_30325_MOESM2_ESM.xlsx-SuppTable4-Sig_Cytobands-Unnamed_125
Caption: Supplementary Tables 1-4-5

Genes (18): ABCE1 ASB17 CAMKK2 CCDC93 CDCA2 CREB3L2 DLL4 EIF4EBP3 FGF12 HERC5 HINT3 JAML LRRC24 MRPL55 PADI2 PIGK PURA VSTM1
Column: 41598_2018_30325_MOESM2_ESM.xlsx-SuppTable4-Sig_Cytobands-Unnamed_126
Caption: Supplementary Tables 1-4-5

Genes (18): CYREN ESCO2 FHIT H2BC26 INO80 LYPLA2 MAP9 PCDHGB4 PLAC8 PLEKHB2 PM20D2 POGLUT3 RARS1 RPL34 TMEM150B TRAFD1 TSPAN2 TYW3
Column: 41598_2018_30325_MOESM2_ESM.xlsx-SuppTable4-Sig_Cytobands-Unnamed_127
Caption: Supplementary Tables 1-4-5

Genes (18): BCAS2 BROX CDC23 ERICH3 ERP29 FBXO16 FIGN FLNB GARIN5B GCC1 LAYN NUDT9 PARK7 RPS14 RPS3A SRSF12 WWC2 ZNF280D
Column: 41598_2018_30325_MOESM2_ESM.xlsx-SuppTable4-Sig_Cytobands-Unnamed_128
Caption: Supplementary Tables 1-4-5

Genes (18): CBLL1 CEP44 CKAP4 CTRC GAP43 HDAC3 LRRIQ3 MROH6 MSMO1 NUP54 RIF1 RNF217 SGCD SLC35F3 TRPM7 TTC36 VN1R2 WARS2
Column: 41598_2018_30325_MOESM2_ESM.xlsx-SuppTable4-Sig_Cytobands-Unnamed_129
Caption: Supplementary Tables 1-4-5

Genes (18): ACOT7 B3GALNT2 C11orf65 CEPT1 CPED1 CXCL11 GATA2 GCN1 LRRC39 NKAIN2 P4HA2 PPP1R14D SCX SKP1 SNX25 STEAP3 UGT2B28 VN1R4
Column: 41598_2018_30325_MOESM2_ESM.xlsx-SuppTable4-Sig_Cytobands-Unnamed_130
Caption: Supplementary Tables 1-4-5

Genes (17): ACOXL ATG12 C8orf48 CLSTN1 CNIH3 GBE1 IFT56 METAP2 MPZL3 MTMR10 NLRP9 OCIAD1 SAMD13 SFRP2 SLC6A7 TTC29 VAV3
Column: 41598_2018_30325_MOESM2_ESM.xlsx-SuppTable4-Sig_Cytobands-Unnamed_131
Caption: Supplementary Tables 1-4-5

Genes (18): AKR7A3 C1orf52 COMMD8 EXOC8 GHSR IMMP2L LAMTOR5 MND1 MROH1 NREP R3HCC1 SDS SLC12A2 SNCA TBCEL WDR33 ZNF677 ZNF770
Column: 41598_2018_30325_MOESM2_ESM.xlsx-SuppTable4-Sig_Cytobands-Unnamed_132
Caption: Supplementary Tables 1-4-5

Genes (16): AK9 CTTNBP2 GLB1 GLIPR1 IFI44 ODAM PRSS55 RFPL4A RNF187 SLC10A7 SLC34A1 SMPD4 SPEN SPP1 TLCD4 TLCD5
Column: 41598_2018_30325_MOESM2_ESM.xlsx-SuppTable4-Sig_Cytobands-Unnamed_133
Caption: Supplementary Tables 1-4-5

Genes (18): AP4B1 C8orf74 GARIN1B GNAI2 HAUS2 HERC6 KDM1A MYOT NT5DC1 OAF PRPF40A RAB35 SDE2 SLC22A4 SLC30A7 TACR3 TKTL2 ZSCAN5B
Column: 41598_2018_30325_MOESM2_ESM.xlsx-SuppTable4-Sig_Cytobands-Unnamed_134
Caption: Supplementary Tables 1-4-5

Genes (17): ANKK1 CALHM4 CCDC185 DNAAF3 EMC1 GNAT1 IWS1 KERA LGI3 NRG2 PHTF1 RMDN3 SDAD1 SLC22A5 SLC35B4 TDO2 USP38
Column: 41598_2018_30325_MOESM2_ESM.xlsx-SuppTable4-Sig_Cytobands-Unnamed_135
Caption: Supplementary Tables 1-4-5

Genes (17): AHCYL1 CBR4 CXCL14 DNAJC17 GBP6 GOLGA4 IBA57 KIF1B KRR1 LILRA5 LIMS2 RNF214 SLIT3 TLL1 TMEM209 UBA6 ZUP1
Column: 41598_2018_30325_MOESM2_ESM.xlsx-SuppTable4-Sig_Cytobands-Unnamed_136
Caption: Supplementary Tables 1-4-5

Genes (17): BMP2K DEFB130A FAM162B FHDC1 GOLGB1 LIN9 MACROH2A1 MBD5 MNS1 PLEKHM2 PLPPR5 PLXNA4 PRDM4 SCX SNCB TLR2 WDR3
Column: 41598_2018_30325_MOESM2_ESM.xlsx-SuppTable4-Sig_Cytobands-Unnamed_137
Caption: Supplementary Tables 1-4-5

Genes (16): ARHGAP15 BCL9L CCDC166 CIT GP5 MAN1A2 NEIL2 NOP10 OTUD3 SASS6 SNX2 TBC1D32 TLR3 ZC3HAV1L ZNF678 ZNF761
Column: 41598_2018_30325_MOESM2_ESM.xlsx-SuppTable4-Sig_Cytobands-Unnamed_138
Caption: Supplementary Tables 1-4-5

Genes (16): CFC1 EXOC1 FOXR1 GP9 HFM1 HS3ST5 IFI44L KAZN MYO5C PRMT9 PRSS38 PWP1 RNF14 SPARC TMEM238 TRPC3
Column: 41598_2018_30325_MOESM2_ESM.xlsx-SuppTable4-Sig_Cytobands-Unnamed_139
Caption: Supplementary Tables 1-4-5

Genes (16): ALG14 CAMTA1 DDX60L DNAJB4 DRC12 FICD GPRC6A IL36G NSMCE3 SNCAIP SPINK1 TMEM165 UBE2D3 XCR1 XKR6 ZNF470
Column: 41598_2018_30325_MOESM2_ESM.xlsx-SuppTable4-Sig_Cytobands-Unnamed_140
Caption: Supplementary Tables 1-4-5

Genes (15): ATOSA CENATAC DNAJC16 GLMN GPR15 IRF2BP2 MEPE NAF1 NUDT4 RFX6 RPRM SKIC3 SLC44A5 SPOCK1 UCP1
Column: 41598_2018_30325_MOESM2_ESM.xlsx-SuppTable4-Sig_Cytobands-Unnamed_141
Caption: Supplementary Tables 1-4-5

Genes (17): CADPS2 EMC7 EPHX4 GPR27 MIA3 MICU3 PCDHGA8 PHLDA1 POU2AF2 PRDM8 SLC35F1 STK10 TARM1 UBR4 UGGT1 UGT8 WDR17
Column: 41598_2018_30325_MOESM2_ESM.xlsx-SuppTable4-Sig_Cytobands-Unnamed_142
Caption: Supplementary Tables 1-4-5

Genes (15): ATP13A2 CPA5 DDX20 GPX1 MCOLN2 MLXIP PAK6 PCDHA9 SLC4A10 STUM TAF7 UTP3 VEGFC VGLL2 ZFP42
Column: 41598_2018_30325_MOESM2_ESM.xlsx-SuppTable4-Sig_Cytobands-Unnamed_143
Caption: Supplementary Tables 1-4-5

Genes (17): AFG1L ATP10D CLCA4 COL24A1 DTWD1 FAM89A FOXP2 GLRA3 GRM2 MATR3 PLET1 RPH3A SCARA5 SPATA4 SPC25 TARDBP TCF7
Column: 41598_2018_30325_MOESM2_ESM.xlsx-SuppTable4-Sig_Cytobands-Unnamed_144
Caption: Supplementary Tables 1-4-5

Genes (15): BSX CAPN8 CELA3B CEP41 DELE1 ENPP6 ERMN FBXO21 GRM7 KNL1 MMS22L MTF2 SPARCL1 ST6GALNAC3 ZNF354A
Column: 41598_2018_30325_MOESM2_ESM.xlsx-SuppTable4-Sig_Cytobands-Unnamed_145
Caption: Supplementary Tables 1-4-5

Genes (18): ASB5 AVEN C11orf87 CALHM5 COA6 CRACD DPP10 DPRX GSK3B ICMT JAKMIP2 NEGR1 NTNG1 SETD1B SMARCA5 TCOF1 TSGA13 USP17L2
Column: 41598_2018_30325_MOESM2_ESM.xlsx-SuppTable4-Sig_Cytobands-Unnamed_146
Caption: Supplementary Tables 1-4-5

Genes (15): BLTP3B DUXA EPB41L5 GJD2 GTF2E1 KLF14 KLHL8 MCM9 PADI4 PJA2 SORBS2 TGFBI WDR47 ZNF326 ZNF827
Column: 41598_2018_30325_MOESM2_ESM.xlsx-SuppTable4-Sig_Cytobands-Unnamed_147
Caption: Supplementary Tables 1-4-5

Genes (16): BTBD8 CUX2 DDX46 FAM177B G6PC2 GYG1 HOATZ PRSS12 SCML4 SH3D19 SLAIN2 SSMEM1 STARD9 TMEM50A TTC1 USP33
Column: 41598_2018_30325_MOESM2_ESM.xlsx-SuppTable4-Sig_Cytobands-Unnamed_148
Caption: Supplementary Tables 1-4-5

Genes (13): CEP57L1 CLCC1 CLIC4 HCLS1 IFIH1 NUGGC SHROOM3 SLC23A1 SVOPL UBE2B UNC5C VPS18 WASHC4
Column: 41598_2018_30325_MOESM2_ESM.xlsx-SuppTable4-Sig_Cytobands-Unnamed_149
Caption: Supplementary Tables 1-4-5

Genes (13): ADGRL2 ANAPC1 CCDC18 ENOPH1 GNPDA1 HGD LAMTOR3 MED13L MTPN PPIL6 SQOR SYF2 UBE2D2
Column: 41598_2018_30325_MOESM2_ESM.xlsx-SuppTable4-Sig_Cytobands-Unnamed_150
Caption: Supplementary Tables 1-4-5

Genes (12): BARHL2 BTBD8 CHD5 HRH1 LRGUK OPRPN PDE5A SPMIP2 SRA1 VDAC1 ZDHHC17 ZNF106
Column: 41598_2018_30325_MOESM2_ESM.xlsx-SuppTable4-Sig_Cytobands-Unnamed_151
Caption: Supplementary Tables 1-4-5

Genes (13): ASZ1 DCLK2 EDIL3 HRG RFX7 SAP30 SIRT4 SLC35A3 SOWAHC SZRD1 TRIM67 USP46 WNT8A
Column: 41598_2018_30325_MOESM2_ESM.xlsx-SuppTable4-Sig_Cytobands-Unnamed_152
Caption: Supplementary Tables 1-4-5

Genes (14): ABCB9 AFG2B ASB15 DCBLD1 HES1 INPP4B LDLRAP1 LRRC8B MIGA1 MRPL1 NME5 RAD50 TMEM185B TRIM60
Column: 41598_2018_30325_MOESM2_ESM.xlsx-SuppTable4-Sig_Cytobands-Unnamed_153
Caption: Supplementary Tables 1-4-5

Genes (14): C8orf58 CHAC1 FREM3 GBP7 HERC3 HTR1F ISCU KIF20A LPAR3 NOC2L PDLIM4 RASL11B SAMTOR SAP130
Column: 41598_2018_30325_MOESM2_ESM.xlsx-SuppTable4-Sig_Cytobands-Unnamed_154
Caption: Supplementary Tables 1-4-5

Genes (15): BLID C1orf146 CLEC2L CORO1C DDAH1 DEFB135 FASTKD1 FBXO2 G3BP1 HYAL1 KATNBL1 MMAA RSPH4A SRD5A3 STC2
Column: 41598_2018_30325_MOESM2_ESM.xlsx-SuppTable4-Sig_Cytobands-Unnamed_155
Caption: Supplementary Tables 1-4-5

Genes (15): APBB3 ATP8B4 C6orf58 CLDN25 DEFB136 DIPK1A EIF4EBP3 FBXO6 IL1RAP MGAT4C QTMAN RBM46 RWDD3 STBD1 THAP9
Column: 41598_2018_30325_MOESM2_ESM.xlsx-SuppTable4-Sig_Cytobands-Unnamed_156
Caption: Supplementary Tables 1-4-5

Genes (13): C4orf46 CENPW DEFB134 FBXW8 IL5RA PAPSS1 PCDHGB4 PLA2G2D TNIP1 TTC21B UGT2A3 WDR76 ZZZ3
Column: 41598_2018_30325_MOESM2_ESM.xlsx-SuppTable4-Sig_Cytobands-Unnamed_157
Caption: Supplementary Tables 1-4-5

Genes (15): CDC23 FAM86B2 FRRS1 HSPB8 IL12A IQUB LRAT METTL8 MTCL3 OR4F3 POLR3G SCD5 SERBP1 TIGD4 TMEM62
Column: 41598_2018_30325_MOESM2_ESM.xlsx-SuppTable4-Sig_Cytobands-Unnamed_158
Caption: Supplementary Tables 1-4-5

Genes (11): ADAM19 AIMP1 CYBRD1 FRAS1 HCAR1 HSPB7 IMPDH2 PTPN22 SEC24A SEMA6D TMEM154
Column: 41598_2018_30325_MOESM2_ESM.xlsx-SuppTable4-Sig_Cytobands-Unnamed_159
Caption: Supplementary Tables 1-4-5

Genes (12): AK5 ARHGEF16 BRD8 CEP85L CSRNP3 CWH43 FGF18 IRAK2 NDST3 SPG11 TMEM192 UTP20
Column: 41598_2018_30325_MOESM2_ESM.xlsx-SuppTable4-Sig_Cytobands-Unnamed_160
Caption: Supplementary Tables 1-4-5

Genes (12): ABCG2 DCAF17 ELL3 FIP1L1 HDAC3 ITGA9 MRPL42 RWDD4 TCERG1 THEMIS TMEM213 ZNF705D
Column: 41598_2018_30325_MOESM2_ESM.xlsx-SuppTable4-Sig_Cytobands-Unnamed_161
Caption: Supplementary Tables 1-4-5

Genes (11): ARHGAP24 COXFA4L3 HAND2 HNRNPA0 IFT81 ITGB5 LIN28B MZT2B PRIMPOL SQSTM1 SSU72
Column: 41598_2018_30325_MOESM2_ESM.xlsx-SuppTable4-Sig_Cytobands-Unnamed_162
Caption: Supplementary Tables 1-4-5

Genes (12): ABRAXAS1 CALHM6 CCDC59 CDIN1 ITIH1 MAP3K19 P4HA2 RAPGEF2 RNF133 SPINK5 TRIML2 UBIAD1
Column: 41598_2018_30325_MOESM2_ESM.xlsx-SuppTable4-Sig_Cytobands-Unnamed_163
Caption: Supplementary Tables 1-4-5

Genes (13): ATP6V0E1 CCDC110 CHIA FAM216A ITIH3 KIF3A LHX8 MFAP3L NOA1 PADI1 SLC35F5 SPPL2A THAP5
Column: 41598_2018_30325_MOESM2_ESM.xlsx-SuppTable4-Sig_Cytobands-Unnamed_164
Caption: Supplementary Tables 1-4-5

Genes (13): CCDC71L CYP4V2 GPSM2 HCFC2 HOPX ITIH4 PLA2G2E PTTG1 RFPL4B SEC24D SYNPO THSD7B ZFYVE19
Column: 41598_2018_30325_MOESM2_ESM.xlsx-SuppTable4-Sig_Cytobands-Unnamed_165
Caption: Supplementary Tables 1-4-5

Genes (12): CGNL1 FAM229B HNRNPDL ITPR1 LNX1 PDLIM7 RHOBTB3 SLC25A24 SYCP3 TMEM177 WRAP73 ZNF800
Column: 41598_2018_30325_MOESM2_ESM.xlsx-SuppTable4-Sig_Cytobands-Unnamed_166
Caption: Supplementary Tables 1-4-5

Genes (12): ABLIM3 ATXN7L1 CHST11 CNOT8 DNTTIP2 FRMD5 FXYD6-FXYD2 KNG1 NAA11 SLC45A1 TMEM163 TSPAN5
Column: 41598_2018_30325_MOESM2_ESM.xlsx-SuppTable4-Sig_Cytobands-Unnamed_167
Caption: Supplementary Tables 1-4-5

Genes (12): AMMECR1L CDHR3 DISP2 ELL2 FAM13A HAND1 HP1BP3 KPNA1 RBMXL1 RNF175 TMED5 WASHC3
Column: 41598_2018_30325_MOESM2_ESM.xlsx-SuppTable4-Sig_Cytobands-Unnamed_168
Caption: Supplementary Tables 1-4-5

Genes (11): CELA2B CEP83 CHRFAM7A HMGXB3 KPNA4 MED7 PIGY SPRY1 TNNI3K UBN2 ZRANB3
Column: 41598_2018_30325_MOESM2_ESM.xlsx-SuppTable4-Sig_Cytobands-Unnamed_169
Caption: Supplementary Tables 1-4-5

Genes (10): ANAPC10 ARHGAP26 CABS1 GPN3 LAMB2 MYOT RAB6C SDF4 SH3GLB1 TRIML1
Column: 41598_2018_30325_MOESM2_ESM.xlsx-SuppTable4-Sig_Cytobands-Unnamed_170
Caption: Supplementary Tables 1-4-5

Genes (10): ADAMTS2 FSTL4 GLTP LSMEM1 MRTO4 PGRMC2 POLR1B RPSA SNX7 YTHDC1
Column: 41598_2018_30325_MOESM2_ESM.xlsx-SuppTable4-Sig_Cytobands-Unnamed_171
Caption: Supplementary Tables 1-4-5

Genes (9): ARHGAP11B LPP MOB1B NRG2 PADI3 PRSS48 RGPD5 SEC24B TRIM33
Column: 41598_2018_30325_MOESM2_ESM.xlsx-SuppTable4-Sig_Cytobands-Unnamed_172
Caption: Supplementary Tables 1-4-5

Genes (12): ANKRD37 ARL6IP4 CHCHD5 CXCL13 CXCL14 DPH5 DPH6 ERRFI1 HELQ LSAMP METTL24 PPIP5K2
Column: 41598_2018_30325_MOESM2_ESM.xlsx-SuppTable4-Sig_Cytobands-Unnamed_173
Caption: Supplementary Tables 1-4-5

Genes (10): ACSL6 CCDC32 GPR88 LTF MAB21L2 MACROH2A1 TAOK3 TRAPPC3L VMA22 WNT4
Column: 41598_2018_30325_MOESM2_ESM.xlsx-SuppTable4-Sig_Cytobands-Unnamed_174
Caption: Supplementary Tables 1-4-5

Genes (10): ANTXR2 FBXO42 JADE2 KNSTRN NIFK PDLIM5 POP5 TM4SF1 TRIM61 TRMT13
Column: 41598_2018_30325_MOESM2_ESM.xlsx-SuppTable4-Sig_Cytobands-Unnamed_175
Caption: Supplementary Tables 1-4-5

Genes (12): ANAPC5 BMF HARS2 HELT MAP4 OCIAD2 RNF14 RNF186 RRH RSBN1 TSPAN33 ZC3H8
Column: 41598_2018_30325_MOESM2_ESM.xlsx-SuppTable4-Sig_Cytobands-Unnamed_176
Caption: Supplementary Tables 1-4-5

Genes (11): AGBL3 ANAPC7 IL38 LIN54 MBNL1 MXRA8 PLK4 SHF SNCAIP TNFAIP8 ZNHIT6
Column: 41598_2018_30325_MOESM2_ESM.xlsx-SuppTable4-Sig_Cytobands-Unnamed_177
Caption: Supplementary Tables 1-4-5

Genes (10): CLINT1 DUOXA1 GARIN1A GIPC2 HES2 HPSE MCM2 PCDHGA12 SPATA18 TRIAP1
Column: 41598_2018_30325_MOESM2_ESM.xlsx-SuppTable4-Sig_Cytobands-Unnamed_178
Caption: Supplementary Tables 1-4-5

Genes (11): CCNI CHST14 FBLIM1 GDAP2 LRRTM2 MELTF NT5DC3 PCDHGA8 SFT2D3 STRA8 TMPRSS11B
Column: 41598_2018_30325_MOESM2_ESM.xlsx-SuppTable4-Sig_Cytobands-Unnamed_179
Caption: Supplementary Tables 1-4-5

Genes (11): ADAM29 ARL9 CCDC69 GOLM2 KLRG2 MITF PCDHA9 SLC66A1 TENT5C TMEM87B VPS29
Column: 41598_2018_30325_MOESM2_ESM.xlsx-SuppTable4-Sig_Cytobands-Unnamed_180
Caption: Supplementary Tables 1-4-5

Genes (10): AASDH CASZ1 CFAP96 MATR3 MLF1 PALMD PCDHB5 PRDM5 TGM7 TPCN1
Column: 41598_2018_30325_MOESM2_ESM.xlsx-SuppTable4-Sig_Cytobands-Unnamed_181
Caption: Supplementary Tables 1-4-5

Genes (10): CATSPER2 FNBP1L INTS11 LHFPL3 LSM6 MAML1 MLH1 PDCL2 SSH1 TANC1
Column: 41598_2018_30325_MOESM2_ESM.xlsx-SuppTable4-Sig_Cytobands-Unnamed_182
Caption: Supplementary Tables 1-4-5

Genes (12): C1orf159 C4orf36 DELE1 GALNTL6 KCNH7 KCP KLHL3 LEO1 MME NUDT6 RHOF ST7L
Column: 41598_2018_30325_MOESM2_ESM.xlsx-SuppTable4-Sig_Cytobands-Unnamed_183
Caption: Supplementary Tables 1-4-5

Genes (10): ANXA10 AURKAIP1 CCDC74A FRG2 JAKMIP2 MOBP NFXL1 PLA2G4E PRPF38B VSIG10
Column: 41598_2018_30325_MOESM2_ESM.xlsx-SuppTable4-Sig_Cytobands-Unnamed_184
Caption: Supplementary Tables 1-4-5

Genes (10): CD200 DDX46 FPGT-TNNI3K KLHL2 LRRC8D MRPL20 NIPAL1 RNF148 TESC TRIM69
Column: 41598_2018_30325_MOESM2_ESM.xlsx-SuppTable4-Sig_Cytobands-Unnamed_185
Caption: Supplementary Tables 1-4-5

Genes (12): CCDC74B FEZF1 GFPT2 MST1 PAQR3 PARPBP PKD2L2 PRMT6 SCRG1 TERB2 TLCD4-RWDD3 TMEM51
Column: 41598_2018_30325_MOESM2_ESM.xlsx-SuppTable4-Sig_Cytobands-Unnamed_186
Caption: Supplementary Tables 1-4-5

Genes (10): ARHGEF10L C4orf51 DAPL1 FAM180A HSPA4L MCOLN3 MST1R SLC23A1 SLC6A15 UQCRQ
Column: 41598_2018_30325_MOESM2_ESM.xlsx-SuppTable4-Sig_Cytobands-Unnamed_187
Caption: Supplementary Tables 1-4-5

Genes (9): AFF4 GNPDA1 IMP4 MUC4 RIC8B SCFD2 SEC31A SLC22A15 VPS13D
Column: 41598_2018_30325_MOESM2_ESM.xlsx-SuppTable4-Sig_Cytobands-Unnamed_188
Caption: Supplementary Tables 1-4-5

Genes (10): APPL2 ATAD3A IL17B LIMS3 MMRN1 MYD88 PRRT4 RNPC3 SRA1 THAP6
Column: 41598_2018_30325_MOESM2_ESM.xlsx-SuppTable4-Sig_Cytobands-Unnamed_189
Caption: Supplementary Tables 1-4-5

Genes (9): DRAM1 DUX4 LRRC40 MACO1 MYL3 ODAPH RAD50 SLC27A6 TUBA3E
Column: 41598_2018_30325_MOESM2_ESM.xlsx-SuppTable4-Sig_Cytobands-Unnamed_190
Caption: Supplementary Tables 1-4-5

Genes (10): DEPDC1 KIF20A MYLK PANK4 PPM1K SNX24 SVOP TMCO5A TUBA3D WDFY3
Column: 41598_2018_30325_MOESM2_ESM.xlsx-SuppTable4-Sig_Cytobands-Unnamed_191
Caption: Supplementary Tables 1-4-5

Paper: PMC6110738 (part 2 of 3)
